Paper: PMC9538974 (part 5 of 7)
Gene lists read by software from the paper's tables and supplementary files (Rummagene). Names were converted to human gene symbols, whatever the organism studied; row order is not kept.

Column: JCB_202111137_TableS2.xlsx-Lists_of_DE_genes-Unnamed_6
Genes (990): A2M AASS ABCC10 ABCC5 ABHD6 ACAA1 ACADS ACAN ACSF2 ACTA2 ACTB ACTG1 ACVR1C ADAMTS1 ADAMTS2 ADAMTS7 ADAMTSL4 ADD1 ADGRA2 ADM AEN AFAP1L1 AFF2 AGA AGTR1 AHNAK AK5 AKAP12 ALCAM ALDH1A3 ALDH1L1 ALDH3B1 ALDH4A1 ALDH6A1 ALDH7A1 ALG1 ALG3 ALKBH7 ALPK2 AMOT AMOTL2 AMPD2 ANGPT1 ANGPT4 ANGPTL1 ANGPTL4 ANK2 ANKRD28 ANKRD52 ANPEP ANXA6 APBB2 APCDD1 APLN APLP1 AQP3 ARHGAP23 ARHGAP28 ARHGDIB ARHGEF10L ARHGEF3 ARL10 ARL6IP5 ARPIN ARRDC4 ARSI ASAH2B ASAP3 ASPA ASPHD2 ASPN ASS1 ATP10A ATP10D ATP13A1 ATP1B3 ATP2B4 ATP6V0A2 ATP6V0B AXIN2 AZIN2 B3GALT1 B3GNT2 BAALC BCAM BCAT2 BCL2 BCL3 BEX4 BMPER BPGM BTBD3 BTF3 BTG1 BTN2A1 C14orf93 C1QTNF1 C1R C1S C1orf198 C1orf21 C1orf54 C2CD2L C5 C6orf132 C9orf72 CACNA1C CACNA1G CACNB2 CALD1 CAMK1D CAMK2D CAMLG CAPN1 CAT CAV1 CAV2 CAVIN1 CAVIN3 CBX4 CCDC80 CCNE1 CD248 CD36 CD46 CD74 CD82 CDC42EP1 CDC42EP5 CDHR3 CDK17 CDK5R1 CDK6 CDKN1A CDKN1C CDKN2B CEBPB CEBPG CELSR1 CEMIP CEP70 CFD CFHR1 CFL2 CHAC1 CHL1 CHORDC1 CHPF2 CHRDL1 CHST1 CHST15 CHST7 CIITA CILK1 CLCA2 CLCN4 CLDN11 CLGN CLIP3 CMTM3 CMTM4 CNN1 CNN2 CNNM4 CNOT12 CNRIP1 CNTNAP1 CNTNAP2 CNTNAP3B COL11A1 COL12A1 COL16A1 COL18A1 COL1A2 COL21A1 COL3A1 COL5A2 COL6A3 COL7A1 COL8A1 COLGALT2 COMP COPZ2 CORO1C CORO2B CORO6 COX11 CPAMD8 CPD CPEB4 CPED1 CPNE7 CPPED1 CPQ CRABP2 CRIM1 CRIP2 CRTAP CRYAB CSGALNACT2 CSPG4 CSRNP2 CSRP1 CTDSP1 CTSB CUEDC1 CUTC CYBRD1 CYFIP2 CYP26B1 CYTH3 DAAM2 DAB2IP DALRD3 DBP DCBLD1 DCLK1 DCTN2 DDAH2 DDIT4 DDX11 DHCR7 DHRS3 DHX15 DHX34 DIXDC1 DLG2 DMD DNAJA1 DNAJB9 DOCK10 DOCK11 DOK1 DPT DPYSL3 DRAM2 DSEL DSTN DUSP6 DYNC1I2 ECM2 ECPAS EDA2R EDF1 EEF1A1 EEF1B2 EEF2 EEF2K EFEMP1 EFNA5 EHBP1 EHD2 EHD3 EIF2D EIF3D EIF3F EIF3G EIF3H EIF3L ELANE ELK3 ELN ELOVL4 EMB ENAH ENDOD1 ENTPD4 EOGT EPDR1 EPHA3 EPHB6 ERN1 ERO1B ESD ETNK1 EVA1C EVL EXOC4 EYA2 FADS2 FAHD2A FAM107A FAM110A FAM131B FAM149A FAM222A FAM43A FAM43B FAT4 FAU FBL FBLN2 FBLN5 FBLN7 FBN1 FBN2 FBXL7 FBXO42 FDFT1 FEZ2 FGF7 FGFR2 FHL1 FICD FKBP5 FLNA FLNB FLRT3 FLVCR1 FMO4 FNDC4 FPR1 FRMD4A FRZB FSTL3 FYCO1 G6PC3 GAPDH GASK1B GBP1 GBP2 GDF15 GFRA1 GGH GHR GLRX GLUL GLYATL2 GNB4 GPD1L GPHRA GPM6B GPR155 GPR161 GPR180 GPRIN1 GPX3 GRIA1 GSN GYG2 HACD1 HACD4 HAS1 HAS2 HAUS5 HDAC5 HDAC7 HEATR3 HECW2 HERPUD1 HGF HHAT HIF1A HLA-C HLA-DOA HLA-DPA1 HLA-DRA HLTF HMCN1 HMGA1 HMGXB3 HNMT HNRNPUL1 HR HS3ST2 HSD17B11 HSP90AA1 HSP90B1 HSPA13 HSPA5 HSPB1 HSPB6 HSPB7 HSPG2 HYAL2 HYOU1 IDH2 IER3 IFI27L1 IFT52 IGBP1 IGF1 IGF2BP2 IGFBP3 IGFBP4 IKBIP IL11RA IL16 IL17D IL17RE IL7 IMPDH2 INHBB IRAG1 ISLR ISM1 ISYNA1 ITGA2 ITGA8 ITGA9 ITGB3 ITPRIP ITPRIPL1 JADE1 JAM2 JAM3 JDP2 JPH2 JUN JUNB KANK2 KCND3 KCNK2 KCNK6 KCNMA1 KCTD10 KIAA1614 KIF7 KLF15 KLF16 KLF6 KNSTRN KYNU LACTB LAMA2 LAMB1 LAPTM4B LASP1 LBH LBP LDB2 LEP LEPR LGALS1 LGI4 LIF LIMS2 LMAN2L LMCD1 LMNA LMO3 LMOD1 LOX LOXL1 LOXL2 LOXL3 LPCAT2 LPL LRFN4 LRFN5 LRIG3 LRMDA LRP4 LRRC2 LRRN3 LRRN4CL LSAMP LTBP2 LY6E MACROD1 MACROD2 MAGEF1 MAGEH1 MAGI2 MAMDC2 MAMLD1 MANF MAP1LC3A MAP2K2 MAP2K6 MAP4 MARCKS MASP1 MATN3 MBD6 MBOAT7 MCAM MCCC1 MCM5 MCTP2 MDGA1 MECOM MED16 MEIS3 MET METRNL MFAP5 MGAT4B MGLL MGP MIA2 MICA MLH3 MLPH MMP28 MMS19 MN1 MOGS MOXD1 MRGPRF MRO MSMO1 MSRB3 MTURN MUC1 MXRA8 MYADM MYL5 MYL6 MYL9 MYLK MYO10 MYO1C MYO1D MYOF MYORG NAALADL2 NACA NANOS1 NAV2 NAV3 NCALD NCAM2 NDNF NDST1 NES NEXN NFASC NFATC4 NFIA NGF NID1 NIPA1 NKX3-1 NLGN1 NOP53 NPC1 NPR1 NPTXR NPY2R NRCAM NTM NTNG1 NTNG2 NTRK2 NUDT1 NUDT11 NUDT16 NUDT4 NXPH3 NYNRIN OLAH OMD OPHN1 ORC4 OSBP2 OSMR P3H4 PABPC4 PACC1 PALLD PALM PARD3B PARP4 PARVA PBX1 PC PCBP4 PCSK1 PCSK5 PDE1A PDE1C PDE3A PDE5A PDE7B PDGFRA PDIA4 PDLIM2 PDLIM7 PDZRN3 PEAK1 PEAR1 PEBP1 PECAM1 PFDN5 PGAP3 PGM5 PHB2 PHC2 PHF19 PHKB PHLDB2 PI4K2A PICK1 PIK3R1 PIM2 PITPNC1 PLAC9 PLAUR PLCD1 PLCD3 PLD2 PLEKHA2 PLEKHF1 PLEKHF2 PLEKHG2 PLEKHH2 PLPP1 PLPP3 PLPPR2 PLXNA4 PLXNB1 PLXND1 PMAIP1 PMM1 PNMA8B PNP PODN POFUT2 POGLUT3 POLR1B POLR3A POU6F1 PPARD PPFIBP1 PPL PPM1E PPM1M PPP1CB PPP1R14A PPP1R1A PPP1R3G PPT1 PRAG1 PRELP PRKAG2 PRKD1 PRKG1 PRKN PRODH PROS1 PRPF6 PRRX1 PRUNE2 PSAT1 PSD PSMG2 PTH1R PTK2B PTPN21 PTPRN PTX3 PVR QSOX1 QSOX2 RAB12 RAB30 RACK1 RAD21 RALGAPA2 RAP2A RASL10B RASSF9 RBFOX2 RBM3 RBMS3 RCAN2 RECK RELT REX1BD RFLNA RFTN1 RGS2 RHBDD2 RHBDF1 RIMS4 RNF144B RNF149 ROR1 RPA1 RPL10 RPL10A RPL11 RPL12 RPL13 RPL13A RPL15 RPL18 RPL18A RPL19 RPL22 RPL23 RPL24 RPL27 RPL27A RPL29 RPL3 RPL31 RPL32 RPL34 RPL35 RPL35A RPL37 RPL37A RPL38 RPL39 RPL41 RPL6 RPL7 RPL7A RPL8 RPL9 RPLP0 RPLP1 RPS11 RPS12 RPS14 RPS15 RPS16 RPS18 RPS19 RPS2 RPS20 RPS23 RPS24 RPS25 RPS27A RPS3 RPS3A RPS4X RPS5 RPS6 RPS7 RPS8 RPS9 RRAS RRM2B RTL6 RTN1 RTN4RL1 RWDD1 RWDD2B RXRA S100A10 SAMD9L SAMHD1 SARAF SASH1 SAV1 SBNO2 SC5D SCAND3 SCARA3 SCD5 SCIN SCN3A SCRN2 SCUBE1 SCUBE3 SDK1 SEC11C SECISBP2 SEL1L3 SEMA3E SERPINB9 SESN3 SESTD1 SETBP1 SETMAR SFRP1 SFRP4 SGCD SH2B3 SH3BP5 SH3D19 SH3PXD2A SH3RF2 SIDT2 SIPA1L2 SIX1 SKIL SLC16A1 SLC16A3 SLC16A4 SLC1A7 SLC20A1 SLC22A17 SLC22A5 SLC25A3 SLC25A37 SLC27A3 SLC2A12 SLC2A3 SLC2A4RG SLC35E4 SLC38A4 SLC39A10 SLC39A14 SLC3A2 SLC43A2 SLC43A3 SLC44A2 SLC50A1 SLC52A2 SLC66A1 SLC66A3 SLC7A5 SLC9A7 SLC9A9 SLCO4C1 SLIT3 SMAD6 SMARCA2 SMARCD2 SMARCD3 SMIM43 SMYD2 SNCAIP SNTA1 SNTB2 SNX21 SOBP SORBS3 SORCS2 SORT1 SPARCL1 SPC24 SPECC1 SPHK1 SPON2 SPTBN4 SQLE SRGN SRPK1 SRPRB SSBP2 SSH2 SSH3 SSPN ST6GALNAC5 STARD8 STAT5A STAT5B STAT6 STIP1 STON1 STRIP2 STX1A STX3 SUGP2 SUN2 SUSD1 SUSD5 SV2A SVEP1 SYNC SYNE2 SYNE3 SYNGR2 SYNJ2 SYNPO2 SYT14 TAGLN TAGLN2 TAP2 TARS1 TBC1D22A TBC1D4 TCEAL3 TCEAL4 TCF7L1 TEF TENM2 TENT5A TENT5B TET3 TF TFDP2 TFPI TFPI2 TGFB1I1 TGFBR3 TGIF1 TGM2 THBS1 THNSL1 THRA TIAM2 TIMP4 TLCD2 TMEM100 TMEM132A TMEM150C TMEM170A TMEM200B TMEM255B TMEM41B TMEM43 TMEM47 TMEM64 TMEM70 TMEM8B TMT1A TNC TNFAIP6 TNFRSF10A TNFRSF10B TNFRSF10D TNFRSF11B TNFRSF19 TNIP1 TNRC6C TNS1 TNXB TOB2 TOMM34 TOP1 TOX TP53I11 TPM1 TPM2 TPM4 TPT1 TRARG1 TRIB2 TRIM13 TRNP1 TRO TSHZ1 TSHZ2 TSPAN13 TSPAN14 TSPAN18 TSPAN8 TTC19 TTC28 TTC39C TUBA1A TUFT1 TUSC3 TUT7 TVP23B TXN2 TXNIP UBA52 UBTD2 UBXN1 UBXN2B UNC5B UNC93B1 UNG URM1 USE1 USP13 VCAN VCL VEGFA VEGFC VEGFD VGLL3 VIM VIT VSIR WARS1 WARS2 WASF2 WNT5A WWOX XBP1 ZBED3 ZBTB11 ZBTB18 ZBTB38 ZBTB47 ZDBF2 ZDHHC2 ZEB1 ZFAND4 ZFHX4 ZFP36L2 ZFYVE27 ZNF274 ZNF395 ZNF550 ZNF618 ZNF641 ZNF697 ZNF703 ZNF704 ZYX

Column: JCB_202111137_TableS2.xlsx-Lists_of_DE_genes-Unnamed_7
Genes (702): A2M AASS ACAA1 ACADS ACAN ACSF2 ACTA2 ACTB ACTG1 ACVR1C ADAMTS1 ADAMTS2 ADAMTS7 ADAMTSL4 ADD1 ADGRA2 ADM AFAP1L1 AFF2 AGTR1 AHNAK AK5 AKAP12 ALCAM ALDH1A3 ALDH1L1 ALDH3B1 ALDH4A1 ALDH6A1 ALDH7A1 ALKBH7 ALPK2 AMOT AMOTL2 ANGPT1 ANGPT4 ANGPTL1 ANK2 ANKRD28 ANPEP ANXA6 APBB2 APCDD1 APLN AQP3 ARHGAP23 ARHGAP28 ARHGDIB ARHGEF10L ARL6IP5 ARPIN ASAP3 ASPA ASPN ASS1 ATP10A ATP2B4 AXIN2 B3GALT1 BAALC BCAT2 BCL2 BMPER BPGM BTF3 BTG1 C14orf93 C1QTNF1 C1R C1S C1orf198 C1orf21 C1orf54 C5 C6orf132 CACNA1C CACNA1G CACNB2 CALD1 CAMK1D CAMK2D CAMLG CAPN1 CAT CAV1 CAV2 CAVIN1 CAVIN3 CCDC80 CD248 CDC42EP1 CDC42EP5 CDHR3 CDK6 CDKN1C CEP70 CFD CFHR1 CFL2 CHL1 CHRDL1 CILK1 CLCN4 CLDN11 CLIP3 CMTM3 CMTM4 CNN1 CNN2 CNOT12 CNRIP1 CNTNAP1 CNTNAP2 COL11A1 COL12A1 COL16A1 COL1A2 COL21A1 COL3A1 COL5A2 COL6A3 COL7A1 COL8A1 COLGALT2 COMP COPZ2 CORO1C CORO2B CORO6 COX11 CPAMD8 CPED1 CPNE7 CPPED1 CPQ CRABP2 CRIM1 CRIP2 CRTAP CRYAB CSPG4 CSRP1 CTDSP1 CUEDC1 CUTC CYBRD1 CYTH3 DAAM2 DAB2IP DALRD3 DBP DCLK1 DCTN2 DDAH2 DHRS3 DIXDC1 DLG2 DMD DOCK10 DOCK11 DOK1 DPT DPYSL3 DRAM2 DSEL DSTN DYNC1I2 ECM2 ECPAS EDF1 EEF1A1 EEF1B2 EEF2 EEF2K EFEMP1 EFNA5 EHBP1 EHD2 EIF2D EIF3D EIF3F EIF3G EIF3H EIF3L ELANE ELN ENAH ENDOD1 EOGT EPDR1 EPHA3 EPHB6 ESD EVA1C EVL EXOC4 EYA2 FAHD2A FAM107A FAM110A FAM131B FAM149A FAM43A FAT4 FAU FBL FBLN2 FBLN5 FBLN7 FBN1 FBN2 FBXL7 FBXO42 FEZ2 FGF7 FGFR2 FHL1 FKBP5 FLNA FLNB FLRT3 FMO4 FRMD4A FRZB FSTL3 GAPDH GASK1B GBP1 GBP2 GFRA1 GHR GLUL GLYATL2 GNB4 GPD1L GPHRA GPM6B GPR161 GPX3 GRIA1 GSN HACD1 HACD4 HAS2 HAUS5 HDAC5 HDAC7 HECW2 HGF HMCN1 HNMT HNRNPUL1 HR HS3ST2 HSD17B11 HSPB1 HSPB6 HSPB7 HSPG2 IDH2 IFI27L1 IFT52 IGBP1 IGF1 IGF2BP2 IGFBP3 IL11RA IL16 IL17D IL17RE IL7 IMPDH2 INHBB IRAG1 ISLR ISM1 ITGA8 ITGA9 ITPRIPL1 JADE1 JAM2 JAM3 JDP2 JPH2 JUN KANK2 KCND3 KCNK2 KCNK6 KCNMA1 KCTD10 KIAA1614 KIF7 KLF15 KLF6 KNSTRN LAMA2 LAMB1 LASP1 LBH LDB2 LEP LEPR LGALS1 LGI4 LIMS2 LMCD1 LMNA LMO3 LMOD1 LOX LOXL1 LOXL2 LOXL3 LPCAT2 LRFN4 LRFN5 LRIG3 LRMDA LRP4 LRRC2 LRRN3 LRRN4CL LSAMP LTBP2 MACROD1 MACROD2 MAGI2 MAMDC2 MAMLD1 MAP1LC3A MAP2K2 MAP2K6 MAP4 MARCKS MASP1 MATN3 MCAM MCCC1 MCM5 MDGA1 MECOM MED16 MEIS3 MET METRNL MFAP5 MGLL MGP MMP28 MMS19 MN1 MOXD1 MRGPRF MRO MSRB3 MTURN MUC1 MXRA8 MYADM MYL5 MYL6 MYL9 MYLK MYO10 MYO1C MYO1D MYOF MYORG NAALADL2 NACA NANOS1 NAV2 NAV3 NCALD NCAM2 NDNF NDST1 NES NEXN NFASC NFATC4 NFIA NID1 NLGN1 NOP53 NPR1 NPTXR NPY2R NRCAM NTM NTNG1 NTNG2 NTRK2 NUDT1 NUDT11 NUDT16 NUDT4 NXPH3 NYNRIN OMD OPHN1 PABPC4 PALLD PALM PARD3B PARVA PBX1 PC PCBP4 PCSK5 PDE1A PDE1C PDE3A PDE5A PDE7B PDGFRA PDLIM2 PDLIM7 PDZRN3 PEAK1 PEAR1 PEBP1 PFDN5 PGAP3 PGM5 PHB2 PHF19 PHKB PHLDB2 PIK3R1 PLAC9 PLCD1 PLCD3 PLD2 PLEKHA2 PLEKHF1 PLEKHF2 PLEKHG2 PLPP1 PLPP3 PLXNA4 PLXNB1 PLXND1 PMM1 PNMA8B PODN POGLUT3 POU6F1 PPL PPM1M PPP1CB PPP1R14A PPP1R3G PRELP PRKAG2 PRKD1 PRKG1 PRKN PRODH PROS1 PRPF6 PRRX1 PRUNE2 PSMG2 PTH1R PTK2B PTPN21 PTX3 RAB12 RAB30 RACK1 RAD21 RAP2A RASL10B RASSF9 RBFOX2 RBM3 RBMS3 RCAN2 RECK REX1BD RFLNA RFTN1 RIMS4 RNF144B ROR1 RPA1 RPL10 RPL10A RPL11 RPL12 RPL13 RPL13A RPL15 RPL18 RPL18A RPL19 RPL22 RPL23 RPL24 RPL27 RPL27A RPL29 RPL3 RPL31 RPL32 RPL34 RPL35 RPL35A RPL37 RPL37A RPL38 RPL39 RPL41 RPL6 RPL7 RPL7A RPL8 RPL9 RPLP0 RPLP1 RPS11 RPS12 RPS14 RPS15 RPS16 RPS18 RPS19 RPS2 RPS20 RPS23 RPS24 RPS25 RPS27A RPS3 RPS3A RPS4X RPS5 RPS6 RPS7 RPS8 RPS9 RRAS RTN1 RTN4RL1 RWDD1 RWDD2B RXRA S100A10 SAMD9L SAMHD1 SASH1 SAV1 SCD5 SCIN SCN3A SCRN2 SCUBE1 SCUBE3 SDK1 SEMA3E SESN3 SESTD1 SETBP1 SETMAR SFRP1 SFRP4 SGCD SH3BP5 SH3D19 SH3PXD2A SH3RF2 SIDT2 SIX1 SLC1A7 SLC25A3 SLC27A3 SLC2A12 SLC2A4RG SLC38A4 SLC43A2 SLC43A3 SLC44A2 SLC66A3 SLC9A9 SLIT3 SMAD6 SMARCA2 SMARCD2 SMARCD3 SMIM43 SMYD2 SNCAIP SNTA1 SNTB2 SNX21 SOBP SORBS3 SORCS2 SORT1 SPARCL1 SPC24 SPECC1 SPON2 SPTBN4 SSBP2 SSH2 SSH3 SSPN ST6GALNAC5 STAT5A STAT5B STAT6 STON1 SUN2 SUSD1 SUSD5 SVEP1 SYNC SYNE2 SYNE3 SYNPO2 TAGLN TBC1D22A TCEAL3 TCEAL4 TCF7L1 TEF TENM2 TENT5A TENT5B TFDP2 TGFB1I1 TGFBR3 THBS1 THRA TIAM2 TIMP4 TLCD2 TMEM100 TMEM150C TMEM200B TMEM43 TMEM47 TMEM64 TMEM8B TMT1A TNC TNFRSF11B TNFRSF19 TNIP1 TNRC6C TNS1 TNXB TOB2 TOX TP53I11 TPM1 TPM2 TPM4 TPT1 TRARG1 TRNP1 TSHZ1 TSHZ2 TSPAN14 TSPAN18 TSPAN8 TTC28 TTC39C TUBA1A TXN2 UBA52 UBTD2 UBXN1 UNC93B1 UNG URM1 USE1 USP13 VCAN VCL VEGFC VEGFD VGLL3 VIM VIT VSIR WARS2 WASF2 WWOX ZBED3 ZBTB47 ZEB1 ZFHX4 ZFP36L2 ZNF395 ZNF618 ZNF703 ZNF704 ZYX

Column: JCB_202111137_TableS2.xlsx-Lists_of_DE_genes-Unnamed_8
Genes (279): ABCC10 ABCC5 ABHD6 AEN AGA ALG1 ALG3 AMPD2 ANGPTL4 ANKRD52 APLP1 ARHGEF3 ARL10 ARRDC4 ARSI ASAH2B ASPHD2 ATP10D ATP13A1 ATP1B3 ATP6V0A2 ATP6V0B AZIN2 B3GNT2 BCAM BCL3 BEX4 BTBD3 BTN2A1 C2CD2L C9orf72 CBX4 CCNE1 CD46 CD74 CDK17 CDK5R1 CDKN1A CDKN2B CEBPB CEBPG CELSR1 CEMIP CHAC1 CHORDC1 CHPF2 CHST1 CHST15 CHST7 CIITA CLCA2 CLGN CNNM4 CNTNAP3B CPD CPEB4 CSGALNACT2 CSRNP2 CTSB CYFIP2 DCBLD1 DDIT4 DDX11 DHCR7 DHX15 DHX34 DNAJA1 DNAJB9 DUSP6 EDA2R EHD3 ELK3 ELOVL4 EMB ENTPD4 ERN1 ERO1B ETNK1 FADS2 FAM222A FAM43B FDFT1 FICD FLVCR1 FNDC4 FPR1 FYCO1 G6PC3 GDF15 GGH GLRX GPR155 GPR180 GPRIN1 HAS1 HEATR3 HERPUD1 HHAT HIF1A HLA-C HLA-DOA HLA-DPA1 HLA-DRA HLTF HMGA1 HMGXB3 HSP90AA1 HSP90B1 HSPA13 HSPA5 HYAL2 HYOU1 IER3 IGFBP4 IKBIP ISYNA1 ITGA2 ITGB3 ITPRIP JUNB KLF16 KYNU LACTB LAPTM4B LBP LIF LMAN2L LY6E MAGEF1 MAGEH1 MANF MBD6 MBOAT7 MCTP2 MGAT4B MIA2 MICA MLH3 MLPH MOGS MSMO1 NGF NIPA1 NKX3-1 NPC1 OLAH ORC4 OSBP2 OSMR P3H4 PACC1 PARP4 PCSK1 PDIA4 PECAM1 PHC2 PI4K2A PICK1 PIM2 PITPNC1 PLAUR PLEKHH2 PLPPR2 PMAIP1 PNP POFUT2 POLR1B POLR3A PPARD PPFIBP1 PPM1E PPT1 PRAG1 PSAT1 PSD PTPRN PVR QSOX1 QSOX2 RALGAPA2 RELT RGS2 RHBDD2 RNF149 RRM2B RTL6 SARAF SBNO2 SC5D SCAND3 SCARA3 SEC11C SECISBP2 SEL1L3 SERPINB9 SH2B3 SIPA1L2 SKIL SLC16A1 SLC16A3 SLC16A4 SLC20A1 SLC22A17 SLC22A5 SLC25A37 SLC2A3 SLC35E4 SLC39A10 SLC39A14 SLC50A1 SLC52A2 SLC66A1 SLC7A5 SLC9A7 SLCO4C1 SPHK1 SQLE SRGN SRPK1 SRPRB STARD8 STIP1 STRIP2 STX1A STX3 SUGP2 SV2A SYNGR2 SYNJ2 SYT14 TAGLN2 TAP2 TARS1 TBC1D4 TET3 TF TFPI TFPI2 TGIF1 TGM2 THNSL1 TMEM132A TMEM170A TMEM255B TMEM41B TMEM70 TNFAIP6 TNFRSF10A TNFRSF10B TNFRSF10D TOMM34 TOP1 TRIB2 TRIM13 TRO TSPAN13 TTC19 TUFT1 TUSC3 TUT7 TVP23B TXNIP UBXN2B UNC5B VEGFA WARS1 WNT5A XBP1 ZBTB11 ZBTB18 ZBTB38 ZDBF2 ZDHHC2 ZFAND4 ZFYVE27 ZNF274 ZNF550 ZNF641 ZNF697

Column: JCB_202111137_TableS2.xlsx-NAD_Upregulated_genes_GO_BP-Unnamed_9
Genes (27): ABCC5 AGA ATP6V0A2 CD74 CEMIP CHST15 CLCA2 DDIT4 DUSP6 ERN1 HERPUD1 HIF1A HSPA5 HYAL2 ITGA2 MOGS NKX3-1 PLAUR PPARD QSOX1 RGS2 SLC2A3 SLC39A10 SPHK1 TNFRSF10B VEGFA XBP1

Column: JCB_202111137_TableS2.xlsx-NAD_Upregulated_genes_GO_BP-Unnamed_10
Genes (34): ATP6V0A2 ATP6V0B CD74 CDK5R1 CEMIP DDIT4 DNAJA1 GGH GLRX HAS1 HERPUD1 HIF1A HSP90B1 HSPA5 HYAL2 ITGA2 ITGB3 LIF MANF NGF NKX3-1 PIM2 PLAUR PMAIP1 PPARD PPT1 RGS2 RRM2B SLC39A10 TNFRSF10A TNFRSF10B VEGFA WNT5A XBP1

Column: JCB_202111137_TableS2.xlsx-NAD_Upregulated_genes_GO_BP-Unnamed_11
Genes (42): ABCC5 ATP6V0B CD74 CDK5R1 CEBPB CEMIP CHST1 CSGALNACT2 CTSB DNAJA1 DNAJB9 ERN1 FPR1 HAS1 HERPUD1 HIF1A HSP90AA1 HSP90B1 HSPA5 HYAL2 HYOU1 IGFBP4 ITGA2 ITGB3 NGF NKX3-1 PMAIP1 PPARD PPT1 PTPRN RGS2 RRM2B SLC39A10 SLC52A2 SPHK1 SV2A TF TNFRSF10B UNC5B VEGFA WNT5A XBP1

Column: JCB_202111137_TableS2.xlsx-NAD_Upregulated_genes_GO_BP-Unnamed_12
Genes (51): ATP6V0A2 B3GNT2 BCL3 CD46 CD74 CDKN1A CEBPB CEMIP CHORDC1 CHST1 CHST7 CTSB DDIT4 DDX11 DNAJA1 DUSP6 ERO1B FICD FPR1 HAS1 HERPUD1 HIF1A HSP90AA1 HSP90B1 HSPA5 HYAL2 HYOU1 ISYNA1 ITGA2 ITGB3 NGF NKX3-1 NPC1 PI4K2A PLAUR PNP PPARD PPT1 RGS2 RNF149 RRM2B SLC39A10 SLC39A14 SLCO4C1 SV2A TF TRIB2 VEGFA WARS1 WNT5A XBP1

Column: JCB_202111137_TableS2.xlsx-NAD_Upregulated_genes_GO_BP-Unnamed_13
Genes (49): ATP6V0A2 ATP6V0B B3GNT2 BCL3 C2CD2L CD74 CDK5R1 CDKN1A CEBPB CEMIP CHPF2 CHST1 CHST15 CTSB DDIT4 DDX11 DNAJA1 DNAJB9 ELOVL4 ERN1 FLVCR1 FPR1 HSP90AA1 HSP90B1 HSPA5 HYOU1 IGFBP4 ITGA2 ITGB3 LIF NKX3-1 NPC1 PLAUR PMAIP1 PPARD PPT1 RGS2 SERPINB9 SLC16A1 SLC39A10 SLC39A14 SV2A TF TNFRSF10B TRIB2 TRIM13 VEGFA WNT5A XBP1

Column: JCB_202111137_TableS2.xlsx-NAD_Upregulated_genes_GO_BP-Unnamed_14
Genes (53): ASAH2B ATP13A1 ATP6V0A2 ATP6V0B B3GNT2 C2CD2L C9orf72 CD46 CD74 CDK5R1 CDKN1A CEBPB CEMIP CHST1 CHST15 CSGALNACT2 DDIT4 DDX11 DNAJA1 EDA2R ERN1 FICD FPR1 GDF15 HERPUD1 HIF1A HSP90AA1 HSP90B1 HSPA5 HYAL2 HYOU1 ISYNA1 ITGB3 LBP NGF NPC1 PLAUR PMAIP1 SKIL SLC16A1 SLC22A17 SLC39A10 SLC39A14 SLC66A1 SPHK1 STX1A TF TNFRSF10A TNFRSF10B VEGFA WARS1 WNT5A XBP1

Column: JCB_202111137_TableS2.xlsx-NAD_Upregulated_genes_GO_BP-Unnamed_15
Genes (53): ABCC5 AEN AGA ATP6V0A2 AZIN2 CD74 CDK5R1 CEBPB CEMIP CHAC1 CHORDC1 CHST7 CPEB4 CSGALNACT2 CTSB DDX11 DHCR7 DNAJA1 DNAJB9 ERN1 FLVCR1 FPR1 HAS1 HERPUD1 HIF1A HSP90AA1 HSP90B1 HSPA5 HYAL2 HYOU1 IGFBP4 ITGA2 LIF MOGS NKX3-1 PECAM1 PLAUR PMAIP1 PPARD PPT1 RGS2 SLC16A1 SLC25A37 SLC39A10 SLC52A2 SPHK1 SYNJ2 TF TNFAIP6 TNFRSF10B TRIM13 WNT5A XBP1

Column: JCB_202111137_TableS2.xlsx-NAD_Upregulated_genes_GO_BP-Unnamed_16
Genes (56): ABCC5 ABHD6 AGA ATP1B3 ATP6V0A2 B3GNT2 CD46 CD74 CDK5R1 CEBPB CEMIP CHST1 CHST7 CPEB4 CTSB DDIT4 DNAJB9 ELOVL4 ERN1 FICD FPR1 G6PC3 HIF1A HSP90AA1 HSPA13 HSPA5 HYAL2 HYOU1 ITGA2 ITGB3 JUNB MANF MSMO1 NGF NKX3-1 PIM2 PLAUR PMAIP1 PPARD PPT1 PTPRN RGS2 RRM2B SLC22A17 SLC39A14 SLC52A2 SLC66A1 SLCO4C1 SPHK1 SRPK1 SRPRB STX1A TNFRSF10A TNFRSF10B VEGFA WNT5A

Column: JCB_202111137_TableS2.xlsx-NAD_Upregulated_genes_GO_BP-Unnamed_17
Genes (55): ATP13A1 ATP1B3 ATP6V0B B3GNT2 C2CD2L CD74 CEBPB CEBPG CEMIP CHPF2 CYFIP2 DDX11 DNAJA1 DNAJB9 ELOVL4 ERN1 FPR1 G6PC3 GLRX HAS1 HERPUD1 HSP90AA1 HSP90B1 HSPA13 HSPA5 HYAL2 HYOU1 IGFBP4 ITGA2 KYNU MANF MGAT4B NGF NKX3-1 NPC1 PLAUR PNP PVR RGS2 RRM2B SERPINB9 SLC25A37 SLC66A1 SLCO4C1 SPHK1 SQLE STX1A STX3 TBC1D4 TFPI TNFRSF10A TRIB2 TRIM13 VEGFA WNT5A

Column: JCB_202111137_TableS2.xlsx-NAD_Upregulated_genes_GO_BP-Unnamed_18
Genes (55): ATP1B3 ATP6V0B BCL3 C9orf72 CCNE1 CD74 CDKN1A CDKN2B CEMIP CHST15 DNAJA1 DNAJB9 DUSP6 ELOVL4 ERN1 ERO1B FICD FPR1 GGH HAS1 HERPUD1 HIF1A HSP90B1 HYOU1 ITGB3 JUNB LBP LIF MBOAT7 NGF NKX3-1 PECAM1 PIM2 PLAUR PNP POFUT2 PPARD QSOX1 RRM2B SC5D SERPINB9 SKIL SLC16A1 SLC25A37 SLC39A14 SLC52A2 SLC66A1 STX1A SV2A TFPI TGM2 TNFRSF10B VEGFA WNT5A XBP1

Column: JCB_202111137_TableS2.xlsx-NAD_Upregulated_genes_GO_BP-Unnamed_19
Genes (60): AMPD2 ANGPTL4 ASAH2B ATP13A1 ATP1B3 C2CD2L CDK5R1 CDKN1A CDKN2B CEBPB CEMIP CHAC1 CSGALNACT2 DDX11 DNAJA1 DNAJB9 DUSP6 EMB FDFT1 FICD FPR1 FYCO1 GDF15 HIF1A HSP90AA1 HSPA13 HSPA5 HYOU1 ITGA2 JUNB KYNU LIF MICA NKX3-1 NPC1 PDIA4 PLAUR PMAIP1 PNP PPM1E PPT1 PVR RGS2 SKIL SLC16A3 SLC22A5 SLC2A3 SLC39A14 SRPRB STX1A TFPI TFPI2 TGM2 TNFAIP6 TNFRSF10A TNFRSF10B TXNIP UNC5B VEGFA XBP1

Column: JCB_202111137_TableS2.xlsx-NAD_Upregulated_genes_GO_BP-Unnamed_20
Genes (51): ATP13A1 ATP6V0A2 ATP6V0B BCL3 CD74 CDKN1A CEMIP CHST15 CHST7 CLGN CSRNP2 DHCR7 DNAJA1 DUSP6 EDA2R FADS2 FLVCR1 GDF15 GGH HERPUD1 HSP90AA1 HSP90B1 HSPA13 HYOU1 ITGA2 ITGB3 NKX3-1 NPC1 PDIA4 PI4K2A PICK1 PLAUR PMAIP1 POFUT2 PPARD PPT1 PTPRN RGS2 SCARA3 SKIL SLC20A1 SLC22A5 SLC39A10 SLC7A5 SPHK1 TBC1D4 TGM2 TNFRSF10A TRIM13 UBXN2B VEGFA

Column: JCB_202111137_TableS2.xlsx-NAD_Upregulated_genes_GO_BP-Unnamed_21
Genes (54): ABCC5 AMPD2 APLP1 ATP1B3 ATP6V0A2 CD74 CDKN1A CEBPB CEMIP CHAC1 CHORDC1 CNNM4 DDX11 DNAJA1 EMB FICD FLVCR1 FPR1 G6PC3 GDF15 GGH HIF1A HSP90AA1 HSP90B1 HSPA5 HYAL2 ITGA2 JUNB LBP LIF LMAN2L MANF MSMO1 NGF NKX3-1 OLAH PECAM1 PICK1 PLAUR PMAIP1 PPARD RGS2 SBNO2 SLC16A1 SLC22A17 SLCO4C1 SPHK1 SRPRB TMEM41B TNFRSF10B UNC5B WARS1 WNT5A XBP1

Column: JCB_202111137_TableS2.xlsx-NAD_Upregulated_genes_GO_BP-Unnamed_22
Genes (51): ANGPTL4 ATP6V0A2 AZIN2 B3GNT2 BCL3 CD74 CDK5R1 CDKN1A CEBPG CEMIP CHST15 CPEB4 CTSB CYFIP2 DDX11 DNAJA1 DUSP6 EDA2R ERO1B FLVCR1 FPR1 GDF15 HERPUD1 HLA-C HSP90AA1 HSP90B1 HYAL2 HYOU1 ITGB3 LIF MOGS NKX3-1 NPC1 PMAIP1 PTPRN QSOX1 RGS2 SLC16A1 SLC22A17 SLC39A10 SLC52A2 SLC9A7 SQLE STX1A SV2A TNFRSF10A TNFRSF10B TRIB2 TUSC3 VEGFA WARS1

Column: JCB_202111137_TableS2.xlsx-NAD_Upregulated_genes_GO_BP-Unnamed_23
Genes (52): ABCC5 ATP10D ATP6V0A2 BCL3 C2CD2L CCNE1 CD74 CDK5R1 CDKN1A CEBPB CEBPG CHORDC1 DDX11 DNAJA1 DNAJB9 DUSP6 EDA2R G6PC3 HIF1A HSP90AA1 HYAL2 JUNB LBP LIF PICK1 PLAUR PNP POFUT2 PPARD PTPRN RGS2 RRM2B SC5D SERPINB9 SKIL SLC16A3 SLC22A17 SLC39A10 SLC66A1 SLC9A7 STX3 SV2A TET3 TF TNFAIP6 TNFRSF10A TNFRSF10B TRIB2 TXNIP VEGFA WNT5A XBP1

Column: JCB_202111137_TableS2.xlsx-NAD_Upregulated_genes_GO_BP-Unnamed_24
Genes (46): ATP6V0B BCL3 C9orf72 CDK5R1 CDKN1A CDKN2B CHORDC1 CIITA CSGALNACT2 CTSB DDIT4 DNAJA1 EDA2R EMB ERN1 FDFT1 FICD FPR1 G6PC3 GDF15 HAS1 HERPUD1 HLA-DPA1 ITGA2 ITGB3 NGF NPC1 PIM2 PLAUR POFUT2 PPT1 RNF149 SLC16A4 SLC25A37 SLC2A3 SLC66A1 SLC7A5 SPHK1 STX1A TF TGM2 TNFRSF10A TNFRSF10B TRIM13 TUSC3 VEGFA

Column: JCB_202111137_TableS2.xlsx-NAD_Upregulated_genes_GO_BP-Unnamed_25
Genes (51): ABCC5 AGA AMPD2 APLP1 ASAH2B ATP6V0B CD74 CDK5R1 CDKN1A CEBPB CEMIP CHORDC1 CHST7 CLGN CNNM4 DNAJA1 DUSP6 EDA2R EMB FADS2 HIF1A HSPA13 HYAL2 ISYNA1 ITGB3 JUNB KYNU LBP MANF NKX3-1 PITPNC1 PLAUR PPARD PVR QSOX1 RRM2B SERPINB9 SKIL SLC16A1 SLC20A1 SLC22A5 SLC25A37 SLC39A10 SLC39A14 SV2A TNFAIP6 TNFRSF10B TRIB2 TRIM13 VEGFA WARS1

Column: JCB_202111137_TableS2.xlsx-NAD_Upregulated_genes_GO_BP-Unnamed_26
Genes (53): ATP10D ATP13A1 BCL3 C2CD2L C9orf72 CD46 CDK5R1 CDKN1A CDKN2B CHAC1 CHORDC1 CHPF2 CHST1 CNNM4 CPEB4 DDIT4 DUSP6 GLRX HLA-C HSP90B1 HSPA5 IER3 ITGA2 ITGB3 KYNU LIF OLAH PECAM1 PIM2 PLAUR PMAIP1 PPARD PPM1E PPT1 PRAG1 PSAT1 PTPRN RGS2 SLC2A3 SLC39A14 SLC9A7 SPHK1 SRGN SRPRB SV2A SYNJ2 TF TFPI2 TNFRSF10A TUSC3 UNC5B VEGFA XBP1

Column: JCB_202111137_TableS2.xlsx-NAD_Upregulated_genes_GO_BP-Unnamed_27
Genes (52): ANGPTL4 APLP1 ATP13A1 ATP1B3 ATP6V0B B3GNT2 CDKN1A CEBPG CHAC1 CHST15 CPEB4 CYFIP2 DDIT4 DDX11 EDA2R ENTPD4 ETNK1 FLVCR1 GGH GLRX HIF1A HSP90AA1 IGFBP4 MANF MBOAT7 MGAT4B MICA MOGS NGF NKX3-1 OSMR PICK1 PLAUR POLR3A PPM1E PPT1 PRAG1 PTPRN RNF149 RRM2B SLC16A4 SLC22A5 SLC39A10 SLC9A7 TFPI TGM2 TNFAIP6 TNFRSF10A TRIB2 TXNIP WARS1 WNT5A

Column: JCB_202111137_TableS2.xlsx-NAD_Upregulated_genes_GO_BP-Unnamed_28
Genes (52): AEN ALG3 ASAH2B ATP6V0A2 C9orf72 CD46 CEBPB CEBPG CELSR1 CLCA2 CYFIP2 DDIT4 DUSP6 EDA2R ERN1 FICD FLVCR1 GDF15 GGH HIF1A HLA-DPA1 HSP90AA1 HSP90B1 ITGA2 NGF NPC1 PI4K2A PITPNC1 PMAIP1 PPARD PPT1 PRAG1 RGS2 RNF149 SCARA3 SERPINB9 SKIL SLC22A17 SLC22A5 SLC39A14 SLCO4C1 STX1A STX3 SV2A TET3 TFPI TFPI2 TGM2 TNFRSF10A TRIB2 WARS1 WNT5A

Column: JCB_202111137_TableS2.xlsx-NAD_Upregulated_genes_GO_BP-Unnamed_29
Genes (49): ALG1 APLP1 ATP13A1 ATP1B3 CD46 CDKN1A CDKN2B CEMIP CHORDC1 CSGALNACT2 CTSB DDIT4 DDX11 DUSP6 ELOVL4 GDF15 HIF1A HLA-DRA HYAL2 IER3 KYNU MANF NGF NKX3-1 NPC1 PARP4 PDIA4 PECAM1 PPARD PPM1E PSAT1 RGS2 SBNO2 SECISBP2 SERPINB9 SKIL SLC16A1 SLC20A1 SLC22A17 SLC9A7 SPHK1 SRPK1 STX1A STX3 TNFRSF10A TNFRSF10B TUSC3 UBXN2B UNC5B

Column: JCB_202111137_TableS2.xlsx-NAD_Upregulated_genes_GO_BP-Unnamed_30
Genes (51): ATP6V0B B3GNT2 C9orf72 CD46 CHAC1 CHST7 CNNM4 CPEB4 CYFIP2 DNAJA1 EDA2R ERN1 FLVCR1 GDF15 HAS1 HIF1A HLA-C HSP90B1 IER3 ITGA2 ITGB3 JUNB LBP MAGEF1 MANF NGF NKX3-1 PICK1 PPARD PRAG1 PSD RALGAPA2 RNF149 SKIL SLC16A1 SLC16A3 SLC20A1 SLC66A1 SLC9A7 SLCO4C1 SRGN SV2A SYNGR2 TARS1 TGM2 TNFAIP6 TNFRSF10A TOP1 TRIB2 UNC5B VEGFA

Column: JCB_202111137_TableS2.xlsx-NAD_Upregulated_genes_GO_BP-Unnamed_31
Genes (46): ANGPTL4 ATP1B3 AZIN2 CCNE1 CDKN1A CDKN2B CEBPB CHAC1 CHORDC1 CHPF2 CYFIP2 DHX15 ELOVL4 FPR1 GLRX HSPA5 HYAL2 HYOU1 ITGA2 KYNU LBP MAGEF1 NGF PIM2 POLR1B PPARD PTPRN RNF149 RRM2B SECISBP2 SERPINB9 SIPA1L2 SLC20A1 SLC22A17 SLC25A37 SLC39A10 SLC39A14 SLC7A5 SLCO4C1 TAGLN2 TF TFPI TNFRSF10A UNC5B WNT5A ZFYVE27

Column: JCB_202111137_TableS2.xlsx-NAD_Upregulated_genes_GO_BP-Unnamed_32
Genes (43): ABCC5 ATP13A1 ATP1B3 AZIN2 BCL3 BTBD3 CEBPG CHAC1 CHST1 CNNM4 CTSB CYFIP2 DDIT4 DNAJA1 EHD3 ERN1 FNDC4 HMGA1 HSP90AA1 HSPA13 ITGB3 LAPTM4B LIF MGAT4B NGF NPC1 PNP PPM1E PSD SBNO2 SKIL SLC16A1 SLC2A3 SLC9A7 SLCO4C1 SPHK1 STARD8 TFPI TGM2 TRIM13 UNC5B WARS1 XBP1

Column: JCB_202111137_TableS2.xlsx-NAD_Upregulated_genes_GO_BP-Unnamed_33
Genes (41): ABCC5 AEN ALG3 ARRDC4 BEX4 C2CD2L CEMIP CHST15 CPEB4 CSRNP2 CTSB CYFIP2 DNAJB9 ERO1B FLVCR1 GPRIN1 HSP90AA1 HSP90B1 IER3 JUNB NGF OSMR PARP4 PECAM1 PICK1 PMAIP1 PPARD PRAG1 PTPRN RGS2 SERPINB9 SLC16A3 TET3 TGIF1 TRIM13 TSPAN13 TUSC3 UNC5B WARS1 XBP1 ZFYVE27

Column: JCB_202111137_TableS2.xlsx-NAD_Upregulated_genes_GO_BP-Unnamed_34
Genes (44): AGA ALG1 ANGPTL4 ARRDC4 ASAH2B ATP6V0A2 AZIN2 BTBD3 CDK5R1 CDKN2B CEBPG CPEB4 CYFIP2 DDX11 DUSP6 EHD3 ERN1 GDF15 GGH HERPUD1 HSPA5 HYOU1 IER3 IGFBP4 MAGEF1 NIPA1 NKX3-1 PDIA4 PMAIP1 POLR1B PPT1 QSOX1 SERPINB9 SLC22A17 SLC39A10 SLC7A5 SPHK1 SRGN TBC1D4 TFPI TGM2 TNFAIP6 TRIM13 TUSC3

Column: JCB_202111137_TableS2.xlsx-NAD_Upregulated_genes_GO_BP-Unnamed_35
Genes (37): ABHD6 ATP1B3 C2CD2L CCNE1 CSRNP2 DDIT4 EHD3 FICD G6PC3 GDF15 GGH GPRIN1 HAS1 HSPA13 HYAL2 ITGB3 JUNB KYNU LAPTM4B MANF MLH3 NKX3-1 PCSK1 PIM2 PPT1 PSAT1 QSOX1 RRM2B SBNO2 SLC16A3 SLC9A7 SPHK1 STX3 TNFAIP6 TNFRSF10A TXNIP UNC5B

Column: JCB_202111137_TableS2.xlsx-NAD_Upregulated_genes_GO_BP-Unnamed_36
Genes (34): AEN ANGPTL4 ATP6V0B CCNE1 CDKN1A CHST1 DDIT4 DDX11 DNAJB9 DUSP6 HERPUD1 HLA-C LBP LIF LY6E MICA NGF PI4K2A PIM2 PLAUR PTPRN QSOX2 RALGAPA2 RGS2 SLC16A3 SLC52A2 SLC66A1 SLC7A5 SPHK1 SRGN TARS1 TBC1D4 TET3 TUT7

Column: JCB_202111137_TableS2.xlsx-NAD_Upregulated_genes_GO_BP-Unnamed_37
Genes (31): APLP1 ARRDC4 CDK5R1 CEBPB CHAC1 CIITA CLCA2 CPEB4 DNAJB9 EMB GDF15 HAS1 HLA-DOA HYOU1 ISYNA1 MICA NGF NPC1 OSBP2 PECAM1 PNP PVR RGS2 SBNO2 SIPA1L2 SLC25A37 SLC39A14 SLC7A5 SRGN TGM2 UNC5B

Column: JCB_202111137_TableS2.xlsx-NAD_Upregulated_genes_GO_BP-Unnamed_38
Genes (32): ABHD6 ARRDC4 ATP13A1 BEX4 CD46 CDK5R1 CDKN2B CEBPB CIITA CLCA2 CNNM4 CTSB DNAJB9 EMB FICD HLA-DPA1 IER3 IGFBP4 LIF MBOAT7 MOGS PECAM1 PHC2 POFUT2 PRAG1 SCARA3 SPHK1 STARD8 SYNJ2 TFPI TFPI2 TNFRSF10D

Column: JCB_202111137_TableS2.xlsx-NAD_Upregulated_genes_GO_BP-Unnamed_39
Genes (33): ARHGEF3 ATP10D ATP6V0A2 AZIN2 B3GNT2 BCL3 C2CD2L CBX4 CDKN2B CELSR1 CLCA2 DDIT4 DHCR7 DUSP6 EDA2R FLVCR1 HLA-DRA HMGA1 HSPA5 OSMR PECAM1 PICK1 PIM2 POLR3A SKIL TBC1D4 TET3 TGM2 TNFAIP6 TNFRSF10D TRO TXNIP UBXN2B

Column: JCB_202111137_TableS2.xlsx-NAD_Upregulated_genes_GO_BP-Unnamed_40
Genes (28): APLP1 ATP10D ATP6V0B AZIN2 BEX4 CCNE1 CHORDC1 CIITA CSGALNACT2 CTSB DDX11 DUSP6 ERO1B GDF15 IKBIP ITGA2 MAGEF1 MSMO1 P3H4 PECAM1 SEC11C SECISBP2 SLC16A4 SLC22A17 STIP1 STRIP2 STX3 TRIB2

Column: JCB_202111137_TableS2.xlsx-NAD_Upregulated_genes_GO_BP-Unnamed_41
Genes (22): AGA CCNE1 CHORDC1 CHST7 CPD EDA2R FNDC4 GDF15 GLRX HAS1 HLA-DPA1 HSP90AA1 IGFBP4 MCTP2 RRM2B SERPINB9 SLC16A4 SLC50A1 SLC9A7 SQLE TRIB2 TSPAN13

Column: JCB_202111137_TableS2.xlsx-NAD_Upregulated_genes_GO_BP-Unnamed_42
Genes (21): CCNE1 CDK5R1 CDKN2B CHPF2 DHX34 EHD3 FPR1 GGH HLA-DRA IGFBP4 LACTB LBP NIPA1 RNF149 SARAF SC5D SLC66A1 SPHK1 TFPI TNFRSF10D TSPAN13

Column: JCB_202111137_TableS2.xlsx-NAD_Upregulated_genes_GO_BP-Unnamed_43
Genes (19): ARHGEF3 C9orf72 CEBPB CEBPG CHAC1 FDFT1 FNDC4 MBD6 MGAT4B NIPA1 PI4K2A PIM2 RNF149 SBNO2 SLC25A37 TNFAIP6 TRIM13 UNC5B ZBTB38

Column: JCB_202111137_TableS2.xlsx-NAD_Upregulated_genes_GO_BP-Unnamed_44
Genes (18): ALG3 APLP1 C2CD2L C9orf72 CNNM4 DUSP6 EMB FADS2 OSMR PIM2 PPM1E RALGAPA2 RGS2 RHBDD2 SLC2A3 SRPK1 SYNGR2 ZBTB18

Column: JCB_202111137_TableS2.xlsx-NAD_Upregulated_genes_GO_BP-Unnamed_45
Genes (17): ABHD6 ALG1 CDKN2B ELK3 GDF15 GLRX HSP90B1 OLAH PARP4 PIM2 PPM1E SIPA1L2 SLC20A1 SLC50A1 STX1A TAGLN2 TFPI

Column: JCB_202111137_TableS2.xlsx-NAD_Upregulated_genes_GO_BP-Unnamed_46
Genes (17): ARRDC4 CDK5R1 CSRNP2 ENTPD4 G6PC3 HLTF HSPA5 LIF MBOAT7 MCTP2 MICA PCSK1 PICK1 PRAG1 SLC22A5 STARD8 TAP2

Column: JCB_202111137_TableS2.xlsx-NAD_Upregulated_genes_GO_BP-Unnamed_47
Genes (14): ARHGEF3 C2CD2L CELSR1 CTSB CYFIP2 MAGEF1 MIA2 PPM1E SECISBP2 SLC35E4 SLC52A2 TBC1D4 TOP1 TRIB2

Column: JCB_202111137_TableS2.xlsx-NAD_Upregulated_genes_GO_BP-Unnamed_48
Genes (13): BEX4 CDK17 GPR155 HMGA1 IGFBP4 ITGB3 PITPNC1 SERPINB9 SH2B3 STRIP2 TRIM13 TVP23B ZDHHC2

Column: JCB_202111137_TableS2.xlsx-NAD_Upregulated_genes_GO_BP-Unnamed_49
Genes (9): ABCC10 CPEB4 HHAT PTPRN PVR RNF149 SARAF SLC39A10 ZNF274

Column: JCB_202111137_TableS2.xlsx-NAD_Upregulated_genes_GO_BP-Unnamed_50
Genes (5): C9orf72 FNDC4 PPT1 QSOX1 TNFRSF10D

Column: JCB_202111137_TableS2.xlsx-NAD_Downregulated_genes_GO_BP-Unnamed_9
Genes (12): ANK2 BCL2 ELANE HSPB1 PIK3R1 RPL24 RPL38 RPS19 RPS27A RPS3 RPS7 RXRA

Column: JCB_202111137_TableS2.xlsx-NAD_Downregulated_genes_GO_BP-Unnamed_10
Genes (20): ANK2 BCL2 CAV1 FLNA HSPB1 IGF1 JUN PIK3R1 RPL10A RPL13A RPL23 RPL24 RPL38 RPLP1 RPS15 RPS19 RPS7 RXRA THBS1 UBA52

Column: JCB_202111137_TableS2.xlsx-NAD_Downregulated_genes_GO_BP-Unnamed_11
Genes (19): BCL2 CAV1 EPHA3 FLNA GSN HAS2 HSPB1 JUN MYADM PIK3R1 RPL10 RPL11 RPL13A RPL23 RPL24 RPLP0 RPS27A RPS9 RXRA

Column: JCB_202111137_TableS2.xlsx-NAD_Downregulated_genes_GO_BP-Unnamed_12
Genes (21): ACAN ACTB BCL2 CAV1 EPHA3 FLNA GSN IGF1 JUN MYADM NLGN1 PDE5A PIK3R1 PTK2B RPL11 RPL38 RPLP1 RPS27A RPS4X RXRA UBA52

Column: JCB_202111137_TableS2.xlsx-NAD_Downregulated_genes_GO_BP-Unnamed_13
Genes (25): BCL2 CAV1 ELANE EPHA3 FLNA GBP1 GSN HAS2 HSPB1 IGF1 JUN MYADM NFASC PDE5A PIK3R1 PTK2B RPL13A RPLP1 RPS27A RPS7 S100A10 THBS1 TPM1 UBA52 VCAN

Column: JCB_202111137_TableS2.xlsx-NAD_Downregulated_genes_GO_BP-Unnamed_14
Genes (29): ACAN ANGPT1 ASS1 BCL2 CAV1 EPHA3 FLNA GSN HAS2 IGF1 JUN MYADM NFASC NLGN1 PDE5A PDGFRA PIK3R1 PRKG1 PTK2B RPL10 RPL11 RPL13A RPL23 RPL3 RPLP0 S100A10 THBS1 UBA52 VCAN

Column: JCB_202111137_TableS2.xlsx-NAD_Downregulated_genes_GO_BP-Unnamed_15
Genes (33): ACAN ACTB ANGPT1 BCL2 CAV1 EPHA3 FLNA GBP1 GSN HAS2 HSPB1 IGF1 JAM3 JUN MYADM NFASC NLGN1 OMD PDGFRA PIK3R1 PTK2B RPL11 RPL23 RPLP0 RPS16 RPS6 S100A10 SEMA3E SFRP1 STAT5B THBS1 TPM1 VCL

Column: JCB_202111137_TableS2.xlsx-NAD_Downregulated_genes_GO_BP-Unnamed_16
Genes (34): ACTB ANGPT1 BCL2 CAV1 ELANE EPHA3 FLNA GBP1 GSN IGF1 JAM3 JUN LEP MYADM NFASC NLGN1 PALLD PDGFRA PHLDB2 PIK3R1 PMM1 PRKG1 PTK2B RPLP1 RPS2 RPS23 RPS3A S100A10 SEMA3E SFRP1 SORBS3 STAT5B THBS1 TPM1

Column: JCB_202111137_TableS2.xlsx-NAD_Downregulated_genes_GO_BP-Unnamed_17
Genes (37): ACAN ACTB ANGPT1 BCL2 CAV1 COL3A1 COMP CORO1C EFNA5 ELANE EPHA3 GBP1 GSN HAS2 HSPB1 IGF1 JUN LEP MYADM NFASC NLGN1 PALLD PARVA PDE5A PDGFRA PHLDB2 PIK3R1 PTK2B RPL10A RPLP0 RPS23 S100A10 SEMA3E SFRP1 STAT5B THBS1 TPM1

Column: JCB_202111137_TableS2.xlsx-NAD_Downregulated_genes_GO_BP-Unnamed_18
Genes (37): ACTB ANGPT1 ASS1 BCL2 CAV1 CDC42EP1 EFNA5 ELANE EPHA3 FAM107A GBP1 HAS2 IGF1 JAM3 JUN LAMA2 LOXL2 MYADM NDNF NFASC NLGN1 NPY2R PARVA PDGFRA PHLDB2 PIK3R1 PLXNB1 PLXND1 PTK2B RPL35A RPS27A S100A10 SEMA3E SFRP1 THBS1 TNIP1 VCL
